Paper: PMC6114281
Gene lists read by software from the paper's tables and supplementary files (Rummagene). Names were converted to human gene symbols, whatever the organism studied; row order is not kept.

Column: pbio.2005756.s001.xlsx-Fig_2F-Gene_Symbols
Caption: determined 24 hours after treatment, using CellTiterGlo. The underlying data can be found in **S1 Data**  Excel file containing the underlying numerical data for Figs 1A, 1B, 1C, 1E, 1F, 2B, 2E, 2F, 3A, 3B, 3C, 3D, 3E, 3F, 4A, 4B, 4C, 4D, 4E, 4F, S1B, S1C, S2A, S2B, S2C, S3B, S4B, S5A, S5B, S5C, S5D, S6A, S6B and S7.Data are given in indicated separate sheets.(XLSX)  Click here for additional data file
Genes (28): ANXA5 AXL CALD1 CAMSAP2 CAP2 CFL2 COPS8 CSRP2 FAM219A FERMT2 MAP1B MLKL MPDZ MTX3 NRSN2 PEA15 PFN2 PRKD1 RIPK3 SGCB SGCE SNX24 SYDE1 TBC1D9 TPST1 TUBB2A TUBB3 ZC2HC1A

Column: pbio.2005756.s001.xlsx-Fig_4A-Gene_Symbol
Genes (23): ACACA ADAMTSL5 ANKRD30B APC2 ARID3A ARL17B CBARP CDK8 DAZAP1 GPR12 HIP1 HSPH1 LRRC37A MEDAG PGR RNF6 SHC2 SHISA2 SPACA7 SPMAP2 TEX26 TUBGCP3 WASF3

Column: pbio.2005756.s001.xlsx-Fig_4B-Gene_Symbols
Genes (20): ACACA ARID3A ARL17B CBARP CDK8 DAZAP1 GPR12 HIP1 HSPH1 LRRC37A MEDAG PGR RNF6 SHC2 SHISA2 SPACA7 SPMAP2 TEX26 TUBGCP3 WASF3

Column: pbio.2005756.s012.docx-0-Oncogenes
Caption: BRAFWT cell lines displaying low RIPK3 expression, consistent with its heterogeneous nature (Fig 4C, **S4**)  (DOCX)  Click here for additional data file
Genes (5): GLI1 LCK MET RUNX2 YES1
